Paper: PMC10068929
Gene lists read by software from the paper's tables and supplementary files (Rummagene). Names were converted to human gene symbols, whatever the organism studied; row order is not kept.

Column: CPR-56-e13394.nxml--Antibodies
Caption: SOX9Ki67PAX2ATP1A1AQP1GFPUMODSLC12A1CDH1KIM1SYNPOFN1S100A9Alexa Fluor‐conjugated Donkey 488/594
Genes (11): PAX2, CDH1, FN1, S100A9, ATP1A1, SLC12A1, HAVCR1, AQP1, SYNPO, UMOD, SOX9
